Paper: PMC11505293
Source: Rummagene, which extracts columns of genes from supplementary tables. Genes are given as human symbols even where the study used another organism, and not in the table's order.

Column: biomedicines-12-02280.nxml-Table_2-Symbol
Genes (137): ACE, ACE2, ACSL4, ACTB, ACVR1B, AGT, AKR1C3, AMH, AMHR2, APOE, AR, ARL14EP, ARPC1A, ASCL4, ATM, AVP, BCL2, BCL2L11, BMP15, BMPR1B, BYSL, CAPN1, CAPN10, CAST, CCK, CGA, CNR1, CREB1, CXCL8, CYP17A1, CYP19A1, CYP21A2, DCN, DCTN1, DENND1A, DLG2, DPP4, EP300, ERBB4, ESR1, ESR2, FANCC, FBN3, FGFR2, FSHB, FTL, FTO, FTSJ1, G6PC1, G6PD, GALNT14, GATA4, GCG, GDF9, GHSR, GNRH1, GNRHR, GOT1, GPT, GPX4, GSTA1, GSTA2, HAMP, HHEX, HIF1A, HSPA5, IGF1, IGF2, IL1A, IL1B, IL6, INS, INSR, IRF1, IRS1, IRS2, ITGB1, KCNA4, KDM1A, KISS1, KISS1R, KRR1, LDLR, LHCGR, MAPK14, MAPRE1, MGLL, MUC1, MUC7, NCOR1, NEDD4L, NEIL2, NFE2L2, NFKB1, NOX1, PCBP1, PCBP2, PHF21A, PINK1, PPARG, PRDM2, PTEN, PTPN11, RAD50, RIGI, RPS9, SERPINE1, SETDB1, SHBG, SIRT3, SLC11A2, SLC7A11, SMAD2, SOD2, SULT2A1, TCF7L2, TET1, TET2, TFRC, TGFB1, THADA, TLR4, TNF, TOX3, TP53, TRIM28, TRIM4, TROAP, UNC5C, WWTR1, XRCC1, YAP1, ZBTB16, ZKSCAN5, ZNF197, ZNF41, ZSCAN20

Column: biomedicines-12-02280.nxml-Table_3-Hub
Genes (12): ACTB, EP300, ESR1, IGF1, IL1B, IL6, INS, NFKB1, PPARG, TLR4, TNF, TP53
